Gene lists read by software from the paper's tables and supplementary files (Rummagene). Names were converted to human gene symbols, whatever the organism studied; row order is not kept.

Genes (25): LACC1, ENTR1, ZFP90, FUT2, CTSW, SLC22A5, ADCY3, CCDC122, UBE2L3, SFMBT1, UBAC2, IFNGR2, RIT1, DAP, RASGRP1, ERAP2, RGS14, INTS11, MMEL1, PNKD, SNX32, NXPE1, COMMD7, FADS2, HLA-DQA1
Column: v1.xml-Table_2-Gene

Paper: PMC3775712
